Source: Rummagene, which extracts columns of genes from supplementary tables. Genes are given as human symbols even where the study used another organism, and not in the table's order.

Genes (354): A1CF, ABCB1, ABCC2, ABCC3, ABL1, ABL2, ADAMTS12, ADRB3, AFDN, AFF3, AFF4, AKAP9, AKT1, AKT2, ALDH2, ALK, AMER1, AP1S1, APC, AR, ARAF, ARHGEF12, ARID1A, ARID1B, ARID2, ARNT, ARTN, ASPSCR1, ATG16L1, ATG3, ATM, ATR, ATRX, AURKA, AXIN2, B2M, BAP1, BCL6, BCL9, BCOR, BEND3, BRAF, BRCA1, BRCA2, BRD3, BRD4, BRD8, BRIP1, BTG1, CALR, CAMTA1, CANX, CARS1, CASP8, CBL, CBLB, CD274, CD74, CDH1, CDK12, CDKN1B, CDKN2A, CELSR1, CEP43, CHD4, CHEK2, CIC, CLIP1, CLP1, CLTC, CNOT3, CREBBP, CSF1R, CSF3R, CTCF, CTNNB1, CUX1, CXCR4, CYLD, DCC, DCSTAMP, DCTN1, DDR2, DDX3X, DICER1, DNM2, DNMT3A, DOCK2, DROSHA, DTX1, EGFR, EIF5B, EML4, EP300, EPS15, ERBB2, ERBB3, ERC1, ERCC2, ERG, ETV5, ETV6, EWSR1, FAM111B, FANCA, FANCC, FANCD2, FANCE, FANCF, FANCM, FAT1, FAT4, FBXO11, FBXW7, FCRL4, FEV, FGFR1, FGFR2, FGFR3, FIGN, FLCN, FLT3, FNBP1, FOLR3, FOXO1, FOXP1, FZR1, GATA3, GPHN, GRIN2A, GRXCR1, HDGFL3, HIF1A, HOXD13, HSP90AA1, HSPA4, HSPA5, HSPA8, IDH1, IKBKB, IL16, IL7R, JAK1, JAK2, JAZF1, KARS1, KAT6B, KCNH1, KCTD20, KDM5A, KDM5C, KDM6A, KEAP1, KIAA0319L, KIAA1549, KIF5B, KIT, KLC1, KLK2, KMT2A, KMT2C, KMT2D, KNL1, KRAS, KTN1, LARP7, LCK, LCP1, LIFR, LIG3, LRIG3, LRP1B, LYL1, LZTR1, MALT1, MAP2K1, MAP2K4, MAP7, MDM2, MDM4, MECOM, MED12, MET, MLH1, MLH3, MLLT10, MLLT6, MSH2, MSH3, MSH4, MSH6, MSI2, MSN, MTHFR, MUC12, MUC4, MUTYH, MYB, MYC, MYH9, MYO5A, NBN, NCOA1, NCOA2, NCOR1, NCOR2, NETO1, NF1, NF2, NFE2L2, NFIB, NHSL3, NIN, NOTCH2, NPAP1, NPBWR2, NRG1, NRXN2, NSD1, NSD3, NT5C2, NTRK1, NTRK3, NUMA1, NUP98, NUTM1, OR2T2, OR6C2, PALB2, PARP3, PBRM1, PCDHA4, PCDHA8, PCDHB15, PCDHB16, PCDHB7, PCM1, PDE4DIP, PDGFRA, PDGFRB, PIK3CA, PIK3CG, PMS1, PMS2, POLD1, POLE, POLE4, POT1, PPFIBP1, PPP2R1A, PPP6C, PRCC, PRDM1, PRKAR1A, PRKDC, PROC, PSIP1, PTEN, PTK6, PTPRB, PTPRK, RAB24, RAC1, RAD17, RAD21, RAD50, RAD51B, RAD51C, RAD51D, RAD52, RAF1, RALGDS, RANBP17, RANBP2, RARG, RB1, RBM10, RECQL4, RELN, RNF213, RNMT, ROS1, RPN1, RSPO3, SEC14L2, SEC31A, SETD2, SETMAR, SF3B1, SHTN1, SLC19A1, SLC34A2, SLC45A3, SLTM, SMAD3, SMAD4, SMARCA4, SMARCB1, SMARCD1, SMO, SMOX, SOCS5, SRGAP3, SS18, SS18L1, STAG2, STARD3, STAT3, STIL, STK11, SUZ12, TACC3, TAF15, TBC1D9, TBX18, TBX3, TCF12, TCF7L2, TENT4A, TET1, TET2, TFE3, TFG, TGFBR2, THRAP3, TJP1, TLX3, TOP1, TP53, TP53BP1, TPM4, TPR, TRIM24, TRIOBP, TRRAP, TSC1, TSC2, TTC13, UGT1A9, USP6, USP8, VTI1A, WRN, WT1, WWTR1, XRCC1, ZBED4, ZFHX3, ZNF112, ZNF233, ZNF331, ZNF384, ZNF521, ZNF793
Column: 41698_2025_1218_MOESM2_ESM.xlsx-Sheet1-Unnamed_6

Paper: PMC12800160
